Gene lists read by software from the paper's tables and supplementary files (Rummagene). Names were converted to human gene symbols, whatever the organism studied; row order is not kept.

Genes (2083): A4GALT, AACS, AAR2, ABCA1, ABCC1, ABCE1, ABCF1, ABCF2, ABI1, ABL2, ABTB2, ACBD3, ACO1, ACOD1, ACOT9, ACOX3, ACSL1, ACSL3, ACSL4, ACSL5, ACTG1, ACTR3, ACVR1, ACVR1B, ACVR2A, ADA, ADAM17, ADAMDEC1, ADCY9, ADGRE2, ADIPOR1, ADIPOR2, ADM, ADNP2, ADORA2A, ADORA2B, ADPRS, ADRM1, ADSS2, ADTRP, AEBP2, AEN, AFDN, AFF4, AFG2B, AGAP6, AGFG1, AGO2, AGO3, AGRN, AHCTF1, AHR, AHSA1, AIFM2, AIMP2, AK4, AKIRIN1, AKIRIN2, AKR1B1, AKR1C1, AKT1S1, AKT3, ALAS1, ALCAM, ALG2, ALYREF, AMD1, AMMECR1L, AMPD3, ANAPC10, ANGPTL4, ANKLE2, ANKRD1, ANKRD12, ANKRD27, ANKRD28, ANKRD33B, ANKRD37, ANKRD54, ANXA5, ANXA7, AP1S2, AP1S3, APOL1, APOL2, APOL3, APOO, AQP9, ARAP2, ARC, ARCN1, AREG, ARF1, ARF4, ARF6, ARFGAP3, ARHGAP10, ARHGAP21, ARHGAP31, ARHGDIA, ARHGEF2, ARID2, ARID4B, ARID5A, ARID5B, ARL2BP, ARL4A, ARL5B, ARL6IP6, ARL8A, ARL8B, ARMC5, ARRDC3, ARRDC4, ARSB, ASAP1, ASAP2, ASB6, ASH1L, ASNS, ASNSD1, ASPH, ASXL1, ATAD3A, ATAD3B, ATF2, ATF3, ATF4, ATF5, ATF6, ATF7IP2, ATG101, ATL2, ATP11C, ATP13A3, ATP1A1, ATP1B1, ATP2A2, ATP2B1, ATP2C1, ATP6V1G1, ATXN1, AZIN1, B3GALT6, B3GNT5, B4GALT1, B4GALT4, B4GALT5, BAALC, BACC1, BACH1, BAG3, BAMBI, BANP, BASP1, BATF, BAZ1A, BCAR3, BCAT1, BCCIP, BCL10, BCL11A, BCL2, BCL2A1, BCL2L1, BCL2L11, BCL3, BCL6, BCL9L, BCORL1, BDP1, BEST1, BET1, BHLHE40, BID, BIRC2, BIRC3, BLVRA, BMAL2, BMP1, BNIP1, BNIP3, BOD1, BOLA2B, BOP1, BRAF, BRD1, BRD2, BRD4, BRIX1, BRMS1L, BRPF3, BTAF1, BTBD19, BTBD7, BTF3, BTG1, BTG2, BTG3, BUB3, BYSL, BZW1, BZW2, C11orf96, C17orf58, C1QTNF1, C1orf122, C1orf159, C1orf198, C1orf216, C3orf38, C5AR1, C5orf15, C8orf33, C8orf76, CADM1, CALU, CAMK1G, CAMKK2, CAMSAP2, CAMTA1, CANT1, CAPN15, CAPN2, CARD16, CASP1, CASP4, CASP7, CASZ1, CBLL1, CBR3, CCDC50, CCDC59, CCDC71L, CCDC82, CCDC86, CCDC9, CCDC93, CCL1, CCL15, CCL18, CCL19, CCL2, CCL20, CCL22, CCL23, CCL24, CCL3, CCL3L1, CCL3L3, CCL4, CCL4L1, CCL4L2, CCL5, CCL7, CCL8, CCNA1, CCNC, CCND1, CCNJ, CCNK, CCNL1, CCNT1, CCNT2, CCNYL1, CCR5, CCR7, CCRL2, CCSER2, CCT2, CCT3, CCT4, CCT5, CCT6A, CD274, CD38, CD40, CD44, CD48, CD55, CD58, CD80, CD82, CD83, CDC37, CDC37L1, CDC42, CDC42EP2, CDC42EP3, CDC42EP4, CDC42SE1, CDC42SE2, CDC73, CDCA4, CDK12, CDK16, CDK17, CDK4, CDK5RAP2, CDK6, CDK7, CDKN1A, CDKN2B, CDV3, CDYL, CDYL2, CEBPB, CEBPZ, CELF1, CEMIP2, CEP135, CEP170, CEP170B, CEP20, CEP85L, CERS4, CFB, CFLAR, CGAS, CHD1, CHD4, CHERP, CHIC2, CHM, CHMP1B, CHMP2B, CHMP4B, CHORDC1, CHRAC1, CHST2, CHST7, CHUK, CIAPIN1, CISH, CKAP4, CKB, CKS2, CLASP2, CLCF1, CLDND1, CLEC4D, CLEC4E, CLEC5A, CLIC1, CLIC2, CLIC4, CLINT1, CLIP2, CLK3, CMTM6, CNNM4, CNOT4, CNTLN, COA6, COA7, COG3, COL5A3, COL6A1, COL6A2, COMMD1, COP1, COPS2, COQ10B, COX17, COXFA4L3, CPEB2, CPEB4, CPM, CPNE8, CPSF6, CPSF7, CRAMP1, CRCP, CREB5, CREM, CRIM1, CRK, CRY1, CS, CSF1, CSF2, CSF2RA, CSF3, CSKMT, CSNK1A1, CSNK1G1, CSNK1G3, CSNK2A2, CSRNP1, CSRNP2, CTNNA1, CTNNB1, CTPS1, CUL1, CUL4A, CUX1, CWC25, CWF19L1, CXCL1, CXCL10, CXCL2, CXCL3, CXCL5, CXCL6, CXCL8, CYB5A, CYB5D1, CYB5R3, CYCS, CYLD, CYP20A1, CYP27B1, CYP51A1, CYP7B1, CYRIA, CYTH2, CYTH3, CYTIP, DAXX, DCAF1, DCAF13, DCUN1D1, DCUN1D3, DCUN1D5, DDA1, DDIT3, DDIT4, DDR1, DDX10, DDX18, DDX21, DDX31, DDX39A, DDX3X, DDX3Y, DDX47, DDX5, DDX50, DDX56, DDX59, DDX60L, DEK, DENND4A, DENND5A, DERL1, DESI1, DESI2, DGAT2, DGCR8, DGKH, DHX15, DHX33, DHX34, DHX36, DHX37, DIABLO, DIMT1, DIS3, DKC1, DLD, DLGAP4, DLL4, DMWD, DNAAF1, DNAJA1, DNAJA4, DNAJB1, DNAJB11, DNAJB4, DNAJB5, DNAJB6, DNAJB9, DNAJC2, DNAJC25, DNAJC3, DNAJC8, DNM1L, DNPEP, DNTTIP2, DOCK4, DOCK7, DOHH, DOLK, DOT1L, DPH1, DPH2, DPH3, DPM1, DPYSL3, DRAM1, DSE, DTX2, DTX4, DUS3L, DUSP1, DUSP10, DUSP16, DUSP2, DUSP4, DUSP5, DUSP6, DUSP8, DVL1, DVL3, DYNC1H1, DYNC1I2, DYNLT3, DYNLT4, DYRK3, E2F3, E2F4, E2F6, EAF1, EBI3, EBNA1BP2, ECE1, ECPAS, EDEM1, EDN1, EEF1AKMT3, EEIG2, EFHD2, EFR3A, EGR1, EGR2, EGR3, EHD1, EIF1, EIF1AX, EIF1B, EIF2A, EIF2AK3, EIF2S1, EIF2S2, EIF3A, EIF3B, EIF3J, EIF3M, EIF4A1, EIF4A3, EIF4E, EIF4ENIF1, EIF4G1, EIF4G2, EIF5, EIF5A, EIF5B, ELAVL1, ELF4, ELL, ELL2, ELOA, ELOVL5, ELOVL7, EMD, EML4, EMP3, ENC1, ENO1, ENTPD7, EOGT, EPB41L3, EPG5, EPM2AIP1, EPOP, ERBIN, EREG, ERICH1, ERN1, ERO1B, ERP44, ERRFI1, ESF1, ETF1, ETS2, ETV3, ETV5, ETV6, EWSR1, EXOC5, EXOSC2, EXOSC6, EYA3, EZH2, EZR, F3, FADS3, FAIM, FAM107B, FAM133B, FAM177A1, FAM193A, FAM20B, FAM219A, FAM241A, FAM53C, FAR1, FARP2, FARSB, FASN, FASTKD2, FASTKD5, FBRS, FBXL12, FBXL19, FBXL5, FBXO30, FBXO42, FBXW7, FCAMR, FCAR, FCGR2A, FCHSD2, FERMT2, FERMT3, FGFRL1, FH, FHIP1B, FHOD1, FICD, FJX1, FKBP4, FKBP5, FKRP, FKTN, FLCN, FLT1, FLVCR2, FMN1, FMNL1, FMNL2, FMNL3, FNBP1, FNBP4, FNDC3B, FNIP2, FOSB, FOSL1, FOSL2, FOXO3, FOXP1, FPR1, FPR2, FRY, FSCN1, FSD1L, FSTL3, FTH1, FUBP1, FUNDC2, FUS, FUT4, FZD1, G0S2, G3BP1, GAB2, GABBR1, GABPB1, GADD45A, GADD45B, GADD45G, GAR1, GART, GBE1, GBP1, GBP2, GBP3, GBP4, GBP5, GCH1, GCLM, GDI1, GEM, GEMIN4, GFPT1, GFPT2, GJB2, GK, GLA, GLRX, GLRX3, GLS, GLTP, GMEB1, GMEB2, GMPPB, GNA12, GNA13, GNA15, GNAI3, GNB1, GNE, GNL2, GNL3, GOLGA3, GOLGA4, GOLGA7, GOLT1B, GORASP2, GOSR2, GPAT4, GPATCH4, GPBP1, GPC1, GPD2, GPR132, GPR137B, GPR157, GPR183, GPR35, GPR84, GPSM1, GRAMD1A, GRAMD2B, GRINA, GRPEL1, GRWD1, GSAP, GSDME, GSPT1, GSR, GSTM3, GTF2A1, GTF2B, GTPBP1, GTPBP2, GTPBP4, GYPC, H2AC19, H2AX, H3-3B, HAPSTR1, HAUS2, HBEGF, HCAR2, HCAR3, HCFC2, HCK, HDAC9, HDGF, HDIP1, HEATR1, HES1, HES4, HEXIM1, HEY1, HGS, HIF1A, HIGD1A, HILPDA, HIP1, HIPK3, HIVEP1, HIVEP2, HIVEP3, HK2, HLA-DRA, HLA-F, HLX, HMBOX1, HMGCR, HMGCS1, HMOX1, HNRNPA0, HNRNPA1, HNRNPA2B1, HNRNPA3, HNRNPAB, HNRNPC, HNRNPF, HNRNPH1, HNRNPH2, HNRNPH3, HNRNPK, HNRNPM, HNRNPR, HNRNPU, HPRT1, HS3ST3A1, HS3ST3B1, HSD11B1, HSD17B7, HSP90AA1, HSP90AB1, HSPA13, HSPA1A, HSPA1B, HSPA5, HSPA6, HSPA8, HSPA9, HSPD1, HSPE1, HSPH1, HUWE1, HYCC1, HYOU1, IBTK, ICAM1, ICE1, ICOSLG, ID2, IDH3A, IDI1, IDO1, IER3, IER3IP1, IER5, IFNGR2, IFRD1, IFRD2, IGFBP4, IGSF8, IL10, IL12B, IL15, IL15RA, IL18, IL1A, IL1B, IL1R1, IL1RN, IL23A, IL27, IL2RA, IL36G, IL3RA, IL4I1, IL4R, IL6, IL6R, IL6ST, IL7, IL7R, ILF2, ILF3, ILKAP, IMPA1, INF2, ING3, INHBA, INO80, INO80C, INPP1, INPP5E, INSIG1, INSIG2, INTS6, IPO4, IPO5, IPO7, IPPK, IQGAP1, IRAK2, IRAK3, IRF1, IRF7, IRF8, IRGQ, ISG20L2, ISOC1, ITGA1, ITGA6, ITGAV, ITGB8, ITPRIP, IVNS1ABP, IWS1, JAG1, JAK1, JAK3, JARID2, JMJD4, JMJD6, JOSD1, JUN, JUNB, KANK1, KAT6A, KATNA1, KATNBL1, KBTBD8, KCNA3, KCNE1, KCNJ2, KCNK5, KCNN4, KCTD10, KCTD7, KDELR2, KDM1A, KDM6A, KDM6B, KDM7A, KEAP1, KHDRBS1, KHSRP, KIAA0232, KIAA1191, KIF1B, KIF5B, KITLG, KLC2, KLF10, KLF5, KLF6, KLHL12, KLHL21, KLHL28, KLHL5, KLHL9, KMO, KMT5A, KPNA1, KPNA2, KPNA4, KPNB1, KRAS, KRR1, KTN1, KYNU, LAMB3, LAMP3, LAMTOR3, LANCL2, LARP1, LARP1B, LARP4, LARS1, LCOR, LCP2, LDHA, LDLR, LETM1, LHFPL2, LIF, LIG3, LIG4, LILRA5, LILRB4, LIMK2, LITAF, LMNB2, LONRF1, LPAR1, LPCAT1, LPGAT1, LPIN1, LRCH1, LRP12, LRP8, LRRC3, LRRC32, LRRC40, LRRC41, LRRC42, LRRC59, LRRC8B, LRRFIP2, LSS, LTV1, LUC7L, LY6K, LYAR, LYN, LYRM4, LYST, MACF1, MAFF, MAFG, MAFK, MAGOH, MAGT1, MAK16, MAML2, MAMLD1, MANF, MAP1LC3A, MAP2K3, MAP3K4, MAP3K5, MAP3K8, MAP4, MAP4K4, MAP4K5, MAPK1IP1L, MAPK6, MAPK7, MAPK8, MAPKAPK2, MAPKAPK5, MAPKBP1, MAPRE1, MARCHF3, MARCHF9, MARCKS, MARCKSL1, MARK3, MARS2, MAT2A, MATR3, MB21D2, MCL1, MCOLN2, MCTP1, MDFIC, MDM2, ME1, MEAK7, MED1, MED10, MED13, MED13L, MED15, MED17, MED26, MED27, MEMO1, MEPCE, MET, METAP2, METRNL, METTL1, METTL2A, METTL2B, MEX3C, MFHAS1, MFSD2A, MGAT2, MGAT5, MGLL, MIB1, MICAL3, MICALL1, MICALL2, MIER1, MIER3, MIMS1, MINDY3, MIOS, MIS12, MLH1, MLLT6, MMD, MMP1, MMP10, MMP14, MMP19, MMP7, MNMIP1, MOB1B, MOB2, MOB3C, MOB4, MORC3, MORF4L2, MPHOSPH10, MPHOSPH6, MPZL1, MRAS, MREG, MRNIP, MRPL32, MRPL36, MRPS17, MSANTD3, MSC, MSMO1, MSN, MSTO1, MT1E, MT1X, MT2A, MTF1, MTHFD1L, MTHFD2, MTHFD2L, MTMR14, MTMR9, MTPAP, MTRF1L, MTRR, MTSS1, MVD, MVK, MXD1, MYBBP1A, MYC, MYO1B, MYO1C, MYO1G, N4BP1, N4BP2L1, NAA15, NAA25, NAA50, NAB1, NABP1, NAF1, NAMPT, NAT10, NAV1, NAV2, NBL1, NBN, NBPF11, NBPF14, NBPF9, NCBP2, NCDN, NCF2, NCK2, NCOA4, NCOA5, NCOR2, NCR3LG1, NCS1, NDE1, NDEL1, NDST2, NDUFA6, NDUFAF4, NECTIN2, NEDD4, NEDD4L, NEDD9, NEMP1, NETO2, NEU3, NFAT5, NFATC1, NFE2L2, NFIL3, NFKB1, NFKB2, NFKBIA, NFKBIB, NFKBID, NFKBIE, NFKBIZ, NFYA, NGDN, NIBAN1, NIFK, NINJ1, NIP7, NIPA2, NIPAL4, NLN, NME1, NME2, NMT2, NOB1, NOC3L, NOC4L, NOCT, NOL10, NOL11, NOL6, NOLC1, NOM1, NOP14, NOP16, NOP2, NOP56, NOP58, NOTCH3, NPC1, NPIPB3, NPLOC4, NPM1, NPTN, NQO1, NR3C1, NR4A1, NR4A2, NR4A3, NRAS, NRIP3, NRP1, NRP2, NSMAF, NSMF, NSUN2, NSUN3, NSUN4, NUB1, NUCLEOLIN, NUDCD1, NUDT4, NUMB, NUP153, NUP188, NUP205, NUP35, NUP54, NUP58, NUP88, NUP93, NUP98, NUS1, NXF1, NXT1, NXT2, OCSTAMP, OGFOD1, OGFRL1, OLA1, OLFM2, OLR1, OPN3, OPTN, ORAI1, ORMDL2, OSBP, OSER1, OSGIN1, OSGIN2, OSM, OSTC, OTUD1, OTUD4, OXSR1, P2RX4, P2RX7, P4HA1, PA2G4, PAG1, PAICS, PAK1IP1, PAK2, PALLD, PALM2AKAP2, PANK3, PANX1, PAPSS2, PARP12, PARP14, PATL1, PAXIP1, PBX4, PCGF3, PCGF5, PCID2, PCSK5, PDCD10, PDCD11, PDCD5, PDE12, PDE4B, PDE4DIP, PDE7A, PDGFB, PDHX, PDIA3, PDIA5, PDK1, PDLIM5, PDPN, PDSS1, PDZD8, PEA15, PEAK1, PEDS1, PELI1, PELO, PES1, PFDN2, PFKFB3, PFKP, PGD, PGM3, PHACTR1, PHACTR2, PHF11, PHF19, PHF20, PHF5A, PHLDA2, PHLDB1, PHLPP2, PHRF1, PI4K2B, PID1, PIGA, PIGV, PIGW, PIK3AP1, PIK3R5, PIKFYVE, PILRA, PIM1, PIM2, PIM3, PINX1, PIP5K1A, PISD, PITPNA, PITPNB, PITRM1, PKIG, PKNOX1, PLA2G4A, PLA2G7, PLAA, PLAGL1, PLAGL2, PLAUR, PLCB3, PLD1, PLEK, PLEKHF2, PLEKHG2, PLEKHM3, PLK2, PLK3, PLPP1, PLPP3, PLSCR1, PLXNA1, PLXNA3, PMAIP1, PMEPA1, PMM2, PNO1, PNP, PNPLA8, PNPT1, PNRC1, PNRC2, POGLUT1, POLD2, POLR1A, POLR1B, POLR1C, POLR1F, POLR2D, POLR3C, POLR3D, POLR3E, POM121, POMP, POP1, POR, POU2F2, PPA1, PPAN, PPIF, PPIL1, PPP1R10, PPP1R12A, PPP1R15A, PPP1R15B, PPP1R18, PPP1R2, PPP2CA, PPP2CB, PPP2R1B, PPP3CC, PPP4R1, PPP4R2, PPP6R3, PPRC1, PPTC7, PQBP1, PRCC, PRDM1, PRDM2, PRDX1, PRELID3B, PRKAG2, PRKCD, PRMT1, PRMT5, PRNP, PRP4K, PRPF3, PRPF39, PRPF4, PRPF40A, PRRC2A, PRRC2C, PRXL2C, PSD3, PSEN1, PSMA1, PSMA2, PSMA3, PSMA4, PSMA5, PSMA6, PSMB4, PSMC1, PSMC4, PSMD1, PSMD11, PSMD12, PSMD14, PSMD5, PSMD7, PSME2, PSME3, PSPC1, PSTPIP2, PTBP1, PTGER2, PTGER4, PTGIR, PTGS2, PTK2B, PTP4A1, PTPN1, PTPN12, PTPN2, PTPRE, PTPRJ, PTRH2, PTTG1, PTX3, PUF60, PUM3, PURB, PUS1, PUS7, PVR, PWP1, PWP2, PXDC1, PXK, PYROXD1, QTRT2, R3HDM4, RAB10, RAB12, RAB18, RAB1A, RAB21, RAB22A, RAB33A, RAB35, RAB39A, RAB5A, RAB8B, RABGEF1, RABGGTB, RABL3, RAD21, RAE1, RALGAPA1, RALGAPA2, RALGDS, RAN, RANBP1, RAP1B, RAP2C, RAPGEF2, RAPGEF6, RAPH1, RARRES1, RASA2, RASA4B, RASGEF1B, RASGRP1, RASL11A, RASSF4, RASSF5, RBBP8, RBM12, RBM14, RBM14-RBM4, RBM15, RBM17, RBM19, RBM25, RBM27, RBM28, RBM3, RBM4, RBM47, RBM7, RBM8A, RBMX, RBMXL1, RC3H1, RC3H2, RCAN1, RCN1, RDX, REL, RELA, RELB, REXO1, RFFL, RFTN1, RGL1, RGS1, RHBDF2, RHCG, RHEB, RHOB, RHOBTB3, RHOF, RHOG, RHOQ, RHOU, RIF1, RILPL2, RIMKLB, RIMOC1, RIOK1, RIPK2, RIT1, RLF, RND3, RNF11, RNF115, RNF138, RNF144B, RNF145, RNF19A, RNF19B, RNF2, RNPS1, ROCK2, RP2, RPF2, RPIA, RPL21, RPL22L1, RPL36AL, RPL7L1, RPP40, RPS6KA3, RPS6KC1, RPUSD4, RRAD, RRAS2, RRN3, RRP1, RRP12, RRP7A, RRP9, RRS1, RSL24D1, RSPRY1, RSRC2, RTL6, RTN2, RUFY3, RUNX1, RUSC2, RYBP, SACK1G, SACK1H, SAMD4B, SAMD8, SAMD9L, SAMSN1, SAMTOR, SAP30BP, SAR1A, SAT1, SAV1, SBDS, SBNO1, SBNO2, SC5D, SCAF4, SCAF8, SCARF1, SCML1, SCN1B, SCYL2, SDC4, SDCBP, SDE2, SDF2L1, SDF4, SEC13, SEC23B, SEC24A, SEC31A, SEC61A1, SEC61B, SEC61G, SEH1L, SELENOI, SELENOS, SEMA3C, SENP5, SEPTIN11, SERF1B, SERPINB2, SERPINB8, SERPINB9, SERPINE1, SERPINE2, SERTAD1, SESN2, SESTD1, SET, SETD5, SF1, SF3B3, SF3B4, SFMBT1, SFPQ, SGK1, SGMS1, SGMS2, SGPP2, SGTB, SH3BP5, SH3PXD2B, SHF, SHOC2, SIAH2, SIGLEC9, SIK1, SIK3, SINHCAF, SIPA1L1, SIRPA, SKIL, SLAMF1, SLAMF7, SLC11A2, SLC16A1, SLC16A6, SLC19A2, SLC1A2, SLC1A3, SLC25A13, SLC25A25, SLC25A28, SLC25A32, SLC25A33, SLC25A37, SLC25A44, SLC2A1, SLC2A3, SLC2A6, SLC30A5, SLC30A7, SLC35F5, SLC36A4, SLC39A14, SLC39A6, SLC39A8, SLC3A2, SLC41A2, SLC43A2, SLC43A3, SLC52A2, SLC71A1, SLC7A1, SLC7A11, SLC7A5, SLCO3A1, SLCO4A1, SLFN5, SMAD7, SMG1, SMG7, SMG9, SMIM12, SMIM13, SMN1, SMN2, SMNDC1, SMS, SMURF1, SNIP1, SNN, SNRPB, SNRPB2, SNRPD1, SNRPE, SNRPF, SNRPG, SNX10, SNX16, SNX8, SNX9, SOCS1, SOCS3, SOCS4, SOD1, SOD2, SOX4, SPAG9, SPATA13, SPCS2, SPEN, SPHK1, SPPL2A, SPRED2, SPRING1, SPTY2D1, SQLE, SQOR, SQSTM1, SRC, SREBF1, SRF, SRFBP1, SRGAP1, SRGN, SRI, SRP19, SRP54, SRP68, SRP72, SRPK1, SRPRB, SRRT, SRSF1, SRSF10, SRSF2, SRSF3, SRSF5, SRSF6, SRSF7, SRXN1, SS18, SSBP1, ST3GAL1, ST3GAL2, ST3GAL4, ST8SIA4, STAG1, STARD3NL, STARD4, STARD8, STAT2, STAT3, STAT4, STAT5A, STBD1, STEAP3, STK17A, STK17B, STK26, STK3, STK40, STRAP, STRN3, STX11, STX12, STX3, STX4, STX5, SUB1, SUPV3L1, SURF4, SUSD6, SVIL, SYNCRIP, SYNE3, SZRD1, TAB2, TAB3, TAF13, TAF1D, TAF2, TAF5L, TAF9, TAGAP, TALDO1, TAMALIN, TANK, TAOK3, TAP1, TAP2, TARS1, TASOR2, TBC1D10A, TBC1D12, TBC1D22B, TBC1D7, TBC1D9, TBCA, TBK1, TCEAL9, TCERG1, TCF7L2, TCP1, TDG, TDP2, TDRD7, TENT2, TENT4A, TES, TET2, TEX10, TEX30, TFB2M, TFDP1, TFE3, TFEC, TFG, TFPI, TFPI2, TGFA, TGS1, THAP1, THAP12, THAP2, THBS1, THOC6, TICAM1, TIFA, TIGD5, TIMM17A, TIMM22, TIMM23, TIMM23B, TIMM9, TIMP1, TIPRL, TJP2, TLCD3A, TLE1, TLE4, TLK2, TLNRD1, TLR1, TLR2, TM4SF1, TMA16, TMCC2, TMED2, TMEM106A, TMEM132A, TMEM138, TMEM165, TMEM170A, TMEM185B, TMEM217, TMEM263, TMEM39A, TMEM41B, TMEM63B, TMEM64, TMEM88, TMOD3, TMPO, TNC, TNF, TNFAIP1, TNFAIP2, TNFAIP3, TNFAIP6, TNFAIP8, TNFRSF10A, TNFRSF10B, TNFRSF18, TNFRSF4, TNFRSF9, TNFSF15, TNFSF8, TNFSF9, TNIK, TNIP1, TNIP2, TNIP3, TNPO2, TNS1, TOE1, TOMM34, TOMM5, TOMM70, TOP1, TOPORS, TP53BP2, TP53INP2, TP53RK, TPD52, TPM4, TPST1, TRA2A, TRA2B, TRAF1, TRAF2, TRAF3, TRAF3IP2, TRAF4, TREM1, TRIB1, TRIM16, TRIM21, TRIM24, TRIM36, TRIM56, TRIP10, TRIP12, TRMT10C, TRMT5, TRMT6, TRMT61A, TRNT1, TSC22D1, TSC22D2, TSLP, TSPAN33, TSR1, TTC4, TTLL4, TTYH2, TUBA1C, TUBB, TUBB2A, TUBB4B, TUBB6, TUT1, TVP23B, TWF1, TXN, TXNDC5, TXNDC9, TXNL1, TXNL4B, TXNRD1, U2AF1, UAP1, UBA2, UBA6, UBALD2, UBAP1, UBAP2, UBB, UBC, UBE2A, UBE2B, UBE2D1, UBE2D2, UBE2E1, UBE2E2, UBE2H, UBE2J1, UBE2J2, UBE2N, UBE2S, UBE2Z, UBE3A, UBE3C, UBIAD1, UBP1, UBQLN4, UBR4, UBTD2, UBXN2A, UBXN4, UCK2, UFM1, UGCG, UGDH, ULK2, UMPS, UNKL, UPF3B, UPP1, UQCC4, URB1, URB2, URGCP, USO1, USP10, USP12, USP14, USP16, USP24, USP36, USP7, UTP11, UTP14A, UTP15, UTP23, UTP25, UTP3, UTP4, UXS1, UXT, VASP, VAV1, VBP1, VCP, VCPKMT, VDAC1, VEGFA, VIM, VNN1, VOPP1, VPS37A, VPS37C, VRK2, WAPL, WBP4, WDR3, WDR4, WDR43, WDR47, WDR75, WDR89, WHR1, WIZ, WNT5A, WSB1, WSB2, WTAP, XBP1, XIAP, XIRP1, XPO5, YBX3, YIPF6, YJU2, YME1L1, YPEL5, YRDC, YTHDF1, YWHAE, YWHAG, YWHAQ, ZBED4, ZBTB10, ZBTB17, ZBTB35, ZBTB38, ZBTB43, ZBTB46, ZC3H12A, ZC3H12C, ZC3H15, ZC3H18, ZC3H7A, ZC3H7B, ZCCHC7, ZDHHC6, ZDHHC9, ZFAND2A, ZFAND3, ZFP36, ZFR, ZFX, ZFY, ZFYVE16, ZHX1, ZHX2, ZMIZ2, ZMYND19, ZNF121, ZNF140, ZNF143, ZNF146, ZNF189, ZNF202, ZNF207, ZNF267, ZNF274, ZNF277, ZNF281, ZNF326, ZNF335, ZNF513, ZNF518B, ZNF562, ZNF586, ZNF593, ZNF598, ZNF644, ZNF654, ZNF655, ZNF697, ZNF746, ZNF800, ZNFX1, ZNRF1, ZNRF2, ZPR1, ZSWIM4, ZSWIM8, ZUP1
Column: mmc2.xlsx-Kumar_genes-Associated_Gene_Name

Paper: PMC7242907 (part 3 of 3)
